Paper: PMC7835039
Source: Rummagene, which extracts columns of genes from supplementary tables. Genes are given as human symbols even where the study used another organism, and not in the table's order.

Column: aging-13-202165-s004.xlsx-table_s4-Supplementary_Table_4_Correlations_between_autophagy_regulators_and_immunocytes; aging-13-202165-s008.xlsx-table_s9-Supplementary_Table_9_Correlations_between_autophagy_regulators_and_HLA_gene; aging-13-202165-s006.xlsx-table_s7-Supplementary_Table_7_Correlations_between_autophagy_regulators_and_immune_reaction_gene-sets
Caption: obtained, we can then explore the correlation of immunocyte with autophagy genes (Figure 3B, **Supplementary Tables 4**)
Genes (16): BNIP3, CCR2, CD46, CFLAR, CXCR4, DNAJB9, DRAM1, EDEM1, ERN1, FOS, IL24, NCKAP1, PEX3, PRKCQ, RAB11A, SERPINA1

Column: aging-13-202165-s010.xlsx-table_s11-Unnamed_1
Caption: mostly involved in cellular component disassembly, autophagy and process utilizing autophagic mechanism (Figure 8C, **Supplementary Table 11**)
Genes (219): ACVR1C, ACVR2A, ACVRL1, ADRM1, AGER, AKT1, AKT2, ANGPT1, ANGPTL2, ANGPTL4, APOBEC3G, APOD, ARTN, BLNK, BMP1, BMP7, BMPR1A, CACYBP, CASP3, CBLC, CCK, CD4, CD74, CD81, CHUK, CLEC11A, CMTM3, CMTM6, COLEC12, CRABP1, CRABP2, CREB1, CRIM1, CRLF1, CRLF3, CSF2RB, CSF3, CTSS, CX3CL1, CXCL6, CYLD, CYSLTR1, DCK, DES, DUOX1, ELN, ENG, ERAP1, ESRRA, FCGR2B, FCGRT, FGF11, FGF8, FGFR3, FGFRL1, FLT3, FLT3LG, FLT4, FURIN, GDF15, GMFB, GMFG, GNAI1, GPI, GRN, GSK3B, HDGF, HMGB1, HRAS, HSPA5, IFNAR1, IGF2R, IL17RC, IL18R1, IL1RN, IL2RB, IL36R, IL4R, IL7R, ILK, INPP5D, IRF3, ITGAV, JAG2, JUND, KDR, KLRD1, LCN12, LGMN, LRP1, LRSAM1, LTB4R, LTB4R2, LTBP4, LTBR, MAP2K2, MAPK3, MAPK8, MAPT, MAVS, MC4R, MDK, MICB, NAMPT, NCK1, NDRG1, NFATC4, NFKBIB, NFYB, NFYC, NGFR, NLRX1, NOS2, NPPC, NR1H2, NR2C2, NR2F6, NR3C1, NRAS, OGFR, OSGIN1, OXT, PAK4, PAK6, PDIA3, PGLYRP1, PGLYRP3, PGRMC2, PI15, PIK3CA, PIK3R2, PLSCR1, PLTP, PLXNA3, PLXNB1, PLXNB2, PLXNB3, PLXNC1, PLXND1, PML, PPP3CB, PSMC2, PSMC4, PSMC6, PSMD14, PSMD3, PSMD7, PSME3, PSPN, PTGDS, PTGER4, PTH1R, PTK2B, PTPN6, PTPRC, PYY, RAC3, RARA, RARG, RASGRP1, RASGRP3, RELA, RELB, RNASEL, ROBO1, RXRA, RXRB, S100A11, S100A3, S100A6, S1PR1, SDC3, SEMA3F, SEMA4B, SEMA4C, SEMA6B, SHC1, SHC2, SLC22A17, SLC40A1, SOCS1, SOCS3, SOS1, SRC, STAT3, STING1, SYTL1, TAFA5, TANK, TAPBP, TBK1, TEK, TGFB1, THRA, TIE1, TLR1, TLR7, TLR8, TNFRSF12A, TNFRSF18, TNFRSF1A, TNFRSF25, TNFSF13B, TNFSF15, TPM2, TRIM5, TRPC4AP, TUBB3, TYK2, TYMP, UBR1, UBXN1, UNC93B1, VEGFA, VEGFB, WNT5A, ZC3HAV1, ZC3HAV1L, ZYX

Column: aging-13-202165-s008.xlsx-table_s9-Unnamed_1
Caption: 5A. Their correlations with autophagy were also fully explored (Figures 4B, 5B, Supplementary Tables 6–**9**)
Genes (17): HLA-A, HLA-B, HLA-C, HLA-DMA, HLA-DMB, HLA-DOA, HLA-DOB, HLA-DPA1, HLA-DPB1, HLA-DQA1, HLA-DQB1, HLA-DQB2, HLA-DRA, HLA-DRB1, HLA-E, HLA-F, HLA-G
